Source: Rummagene, which extracts columns of genes from supplementary tables. Genes are given as human symbols even where the study used another organism, and not in the table's order.

Genes (29): TBC1D5 ATP7A SAMD9 FILIP1L C10orf67 ZFAND2A SNX29 IL17RA AFG2A NKX2-2 CLCN6 COTL1 RBP1 COX6A1 MFN2 GLI3 SART3 TNIP2 MRTFA NXPH1 ARGLU1 CECR2 BCL2L1 MAP2K5 LHFPL6 ZNF608 FOXP1 SCYL1 MAPKAP1
Column: ncomms10743-s4.xlsx-Sheet1-Unnamed_3
Caption: Supplementary Data 3Correlation analysis of ChIPseq and mRNA expression data

Paper: PMC4764898
